Source: Rummagene, which extracts columns of genes from supplementary tables. Genes are given as human symbols even where the study used another organism, and not in the table's order.

Genes (13): ARHGEF15, C2, C5, DIO2, F2, F5, F8, MAB21L3, NDUFA2, PLEKHM1, RLN2, SEMA4D, UBA7
Column: pbio.3001961.s021.xlsx-Fig6_A_knockdown-Unnamed_5
Caption: t test. The raw data underlying parts (A) and (B) can be found in **S6 Data**  Raw data accompanying main text Fig 6.The first, second, and third tabs of the Data File correspond to raw and processed traces for Fig 6A as well as circadian period lengths. The fourth tab of the Data File corresponds to RT-qPCR values for Fig 6A. The fifth, sixth, and seventh tabs of the Data File correspond to raw and processed traces for Fig 6B as well as circadian period lengths.(XLSX)  Click here for additional data file

Genes (11): ACKR2, ATP5PF, BAG6, C3, C6, C9, CENPX, DIO3, F3, F9, TWF1
Column: pbio.3001961.s021.xlsx-Fig6_A_knockdown-Unnamed_7

Paper: PMC9848017
